Source: Rummagene, which extracts columns of genes from supplementary tables. Genes are given as human symbols even where the study used another organism, and not in the table's order.

Genes (8): P2RY1 P2RY11 P2RY12 P2RY13 P2RY14 P2RY2 P2RY4 P2RY6
Column: v1.xml-Table_1-Unnamed_0

Paper: PMC2692813
